Paper: PMC11212028
Gene lists read by software from the paper's tables and supplementary files (Rummagene). Names were converted to human gene symbols, whatever the organism studied; row order is not kept.

Column: am4c01449_si_001.pdf-0-Unnamed_0
Genes (13): CXCL8, IL10, IL11, IL13, IL1A, IL2, IL3, IL4, IL5, IL6, IL7, IL9, TXLNA
